Paper: PMC12892121
Gene lists read by software from the paper's tables and supplementary files (Rummagene). Names were converted to human gene symbols, whatever the organism studied; row order is not kept.

Column: JSP2-9-e70163-s001.docx-0-Genes
Genes (11): ACAN, ADAMTS4, ADAMTS5, COMP, ELN, IL6, MMP1, MMP13, MMP19, MMP9, RPLP0
